Paper: PMC7587619
Source: Rummagene, which extracts columns of genes from supplementary tables. Genes are given as human symbols even where the study used another organism, and not in the table's order.

Column: main.nxml--Gene_symbol
Caption: by RNA-seq, we screened some genes involved in angiogenesis, cell proliferation, and apoptosis (Table **4**)  Differentially expressed genes involved in angiogenesis, proliferation, and apoptosis of chicken ovariesMAPK11cRac1AVEGFAANGPTL4PRKCAPIK3CDPCNAANGPTL3CDK2VEGFCTGFB3MAPKAPK2PRKCBNOS3MAPK1CDK3MAPK13AKT1PLA2G4ARAF1ANGPTL1CCND1CDK1CDK14TGFBR3CASP7PIK3CARAC3CDK7FAKTGFBR2CASP3MAP2K2PIK3R1H-RASBCL2
Genes (34): TGFBR2 PRKCB CCND1 PIK3CA TGFBR3 ANGPTL3 CASP3 PIK3R1 VEGFA PTK2 MAPKAPK2 CDK2 ANGPTL4 MAPK13 TGFB3 PLA2G4A MAPK1 PIK3CD PRKCA ANGPTL1 BCL2 CDK1 RAC3 CDK7 NOS3 VEGFC PCNA MAP2K2 MAPK11 CDK3 CASP7 RAF1 AKT1 CDK14
